Gene lists read by software from the paper's tables and supplementary files (Rummagene). Names were converted to human gene symbols, whatever the organism studied; row order is not kept.

Genes (122): AFF1, AKAP12, ARHGDIB, ATOH1, AVPR1A, BAZ2B, BEX3, BLCAP, BLOC1S5, BMP5, BTBD17, C1QL3, CCDC186, CCR2, CDC25C, CEP152, CFL2, CHD2, CITED4, CNGA3, CNOT10, CPEB4, CSRNP2, CTDSPL, CYB5B, DCAF1, DDX17, DMRTA1, DNAJB4, DNAJB5, DNAJC2, DUSP18, ELOA, EOMES, ERRFI1, FAM186A, FAM43A, FEM1B, FLRT2, FRS2, GPR183, GRIN3B, HOXC4, HTR1A, KCNA1, KCNA6, KCNJ16, KCNJ2, KIAA1958, KMT5A, LRRC10B, LRRTM4, LUZP1, LYSET, LYSMD4, MAF, MARVELD2, MB21D2, MBOAT4, MC4R, MEIS2, MYH9, NGF, NXNL2, OLIG3, OR4S1, OR4X1, OR51E1, OR56B4, PCDH10, PCDHB1, PDGFA, PHETA2, PHF14, PIN1, PLPP6, PRICKLE1, PROX1, PRPF38B, PRR30, RAP2A, RAP2B, RBFOX3, RBM15, RND3, RPRD2, RTN4, S1PR5, SALL1, SATB2, SFT2D2, SGCG, SIMC1, SIX1, SKIDA1, SORBS1, SOX4, SP8, SPACA4, SPRY2, SSU72, STX17, SYS1, SYT11, SZRD1, TENT5A, TENT5C, TMCC3, TMEM190, TMT1A, TMUB2, TNFSF12, TSHZ1, TUT7, TWIST2, UQCC5, USP6NL, XKR6, YWHAH, ZBTB18, ZBTB34, ZNF391
Column: Table1.XLSX-Upregulated_in_cryo-Gene_Name
Caption: Click here for additional data file

Genes (569): ABHD14B, ABHD16B, ACAP2, ACP1, ACSBG2, ACTB, ACTG1, ACTL7B, ACTR3, ADIG, ADRM1, AGPAT2, AHCYL2, AK1, AKAP1, AKIRIN2, ALDH5A1, ALLC, ANKEF1, ANKRD2, ANKRD66, ANKRD9, ANTXR2, APH1A, ARF1, ARIH1, ARL2BP, ARL4A, ARL6IP6, ARPC1A, ARPC2, ARPC4, ARRDC5, ATF4, ATL3, ATP2B1, ATP5F1E, ATP5IF1, ATP5MC3, ATP5MG, ATP5MK, ATP5PF, ATP6V1C1, ATP6V1F, ATXN7L3B, BAG1, BAG5, BAZ2B, BCL2L11, BHLHE41, BICD2, BRD9, BRI3BP, BTF3, BTG1, BZW1, CA2, CAB39, CABS1, CABYR, CALM1, CALM2, CALM3, CALU, CAMK2D, CAPZA2, CAPZA3, CAPZB, CBY2, CCDC159, CCDC174, CCDC32, CCDC34, CCDC54, CCDC70, CCDC77, CCL14, CCNI, CCNY, CD44, CDC34, CDH3, CDKAL1, CEP41, CETN1, CFAP97D1, CFL1, CHCHD2, CHD2, CHD4, CHD5, CHIC2, CHMP5, CIAO2A, CIMIP4, CISD1, CITED2, CLDN2, CLPP, CLTA, CLYBL, CMTM2, CNDP2, CNOT7, COA8, COL13A1, COQ10B, COX4I1, COX7A2, COX7A2L, COX7B, CPLX2, CPNE2, CREB3L2, CRISP2, CSDE1, CSNK1G2, CTNNB1, CTNNBL1, CWC25, CYB5A, CYB5R2, CYLC1, CYLC2, DAZAP2, DCAF12, DCAF5, DCUN1D1, DCUN1D5, DDX5, DEDD, DKKL1, DLX5, DNAJA4, DNAJB1, DNAJB7, DNAJB8, DNPEP, DPM3, DPYSL2, DUSP14, DYNLL1, DYNLL2, EEF1A1, EEF1D, EEF1G, EEF2, EFNA1, EIF1, EIF3E, EIF3I, EIF4A3, EIF4E, EIF4G2, EIF5, EIF5A, ELAVL4, ELF5, ELP5, ENO1, EZR, FAM133A, FAM181B, FAM204A, FAM209A, FAM229A, FAM229B, FBP1, FBXO8, FDX1, FDXACB1, FKBP1A, FKBP4, FOXP1, FUNDC2, FXR1, GABARAP, GAP43, GAPDH, GAPDHS, GARIN1A, GARIN1B, GARIN2, GATA3, GET4, GKAP1, GLS, GLUL, GON7, GPAT3, GPATCH2, GPI, GPS2, GRK4, GSDME, GSG1, GSTM1, GSTO2, GSTT4, GTF2F1, GTF2F2, GTSF1L, H2AJ, H2BC5, H3-3A, H3-3B, HABP4, HAND2, HAS2, HDGF, HEMGN, HMGB1, HMGB3, HMGB4, HMGN1, HNRNPC, HNRNPH1, HNRNPK, HNRNPL, HNRNPU, HSP90AA1, HSPA1A, HSPA1L, HSPB1, HSPB9, IGF2BP3, ILF2, INHBA, INSIG2, IQCF2, IQCF5, IRF6, IRGC, IZUMO4, JOSD2, JPH1, JPT1, JUN, KCNA4, KCNMB1, KHDRBS3, KIF22, KIF2C, KIF5C, KIT, KLHDC3, KRT24, KRTAP27-1, LAMP1, LAMTOR4, LANCL2, LBH, LDHB, LELP1, LGALS3, LIMCH1, LKAAEAR1, LMNB2, LMO4, LPCAT4, LPIN1, LPXN, LRP2BP, LSM14A, LSM2, LTN1, LURAP1L, LYPD8, LYPLA1, LYRM4, MAP1LC3A, MAP7, MAT2A, MCRIP1, MEIS1, MEX3C, MIDEAS, MKRN1, MLLT11, MORC2, MORF4L1, MPG, MPHOSPH8, MRFAP1L1, MRPL40, MS4A13, MT-ATP6, MT-CO1, MT-CO2, MT-CO3, MT-ND3, MTPN, MYL12A, NACA, NCALD, NCOR1, NDUFA5, NDUFAF1, NDUFB2, NELL2, NKG7, NKX2-1, NMT1, NOP10, NOVA1, NPC2, NPM2, NR4A3, NRDC, NRN1, NSUN4, NT5C1B, OAZ1, OAZ3, ODF1, ODF2, OPCML, OSER1, OSR1, OSTF1, OTUB2, PABPC1, PABPN1, PAFAH1B1, PAIP2, PAK1, PAQR5, PCBP1, PCBP2, PCMT1, PCNT, PDHA2, PDRG1, PEBP1, PELI1, PFN1, PGAM2, PGP, PHACTR1, PHF7, PHGDH, PHKG2, PHPT1, PKIG, PKM, PLCD4, POLB, POLG2, POLR2D, PPARGC1A, PPIA, PPP1CB, PPP1R2, PRDX5, PRELID2, PRM1, PRM2, PROCA1, PRRX1, PRSS37, PRSS58, PSME1, PSMF1, PTGES3, PTMA, PTP4A2, PYURF, QDPR, RAB11A, RAB15, RAC1, RACK1, RAD21, RAP1B, RASSF8, RDX, REEP6, RETREG1, RHOA, RIMS2, RNASEH1, RNF11, ROMO1, ROPN1, RPL10, RPL10A, RPL11, RPL12, RPL13, RPL13A, RPL14, RPL18, RPL19, RPL21, RPL23, RPL24, RPL26, RPL28, RPL29, RPL3, RPL31, RPL35, RPL35A, RPL36, RPL36AL, RPL37, RPL37A, RPL38, RPL5, RPL6, RPL7, RPL8, RPLP0, RPLP1, RPS11, RPS14, RPS15, RPS15A, RPS16, RPS17, RPS18, RPS19, RPS2, RPS20, RPS23, RPS26, RPS28, RPS3, RPS5, RPS6, RPS7, RPS8, RPS9, RPSA, RTF1, RUNDC3A, RUVBL1, S100A10, S100A14, SAT1, SCP2D1, SDHAF3, SDHB, SEC61B, SELENOV, SERBP1, SERF2, SERP1, SF3B6, SGMS2, SH3BGRL3, SIX6, SKP1, SLC25A3, SLC25A39, SLC25A6, SLC2A4RG, SLC30A7, SLC35G6, SLC46A3, SLF1, SLFNL1, SLMAP, SLU7, SMCP, SMPD2, SOD1, SORD, SPA17, SPAG4, SPATA18, SPATA20, SPATA3, SPATA31F3, SPATA6, SPEM1, SPIN1, SRD5A1, SRPK2, SRSF3, SRSF9, SSR2, SSRP1, ST6GALNAC2, STARD10, STMN1, SUCLG2, SUMO1, SUMO2, SWI5, SYNCRIP, TAF10, TAF12, TAGLN2, TBATA, TCEAL8, TCIM, TCP11, TCTA, TEKT1, TEKTIP1, TES, TEX35, TEX50, TFAM, TGFB2, THAP1, THTPA, THUMPD1, TMCO5A, TMED6, TMEM225B, TMEM258, TMEM50A, TMEM52B, TMSB10, TMSB4X, TNFRSF21, TNP1, TNP2, TOX, TPI1, TPM3, TPT1, TRA2B, TRIM36, TSC22D1, TSSK3, TSSK6, TUBA1B, TUBB4B, TXNDC2, UBA52, UBB, UBC, UBE2B, UBE2D2, UBE2F, UBE2J1, UBE2M, UBE2N, UBE2Q1, UBE2R2, UBE2V1, UBL4B, UBXN11, UBXN4, UBXN6, UCK2, UTP18, VIM, VPS41, VRK3, WBP2NL, WDR83OS, WNT5A, YBX1, YBX2, YBX3, YPEL1, YPEL5, YWHAE, YWHAQ, YWHAZ, ZCCHC17, ZNF428, ZNF706, ZNRF1, ZNRF4
Column: Table1.XLSX-Downregulated_in_cryo-Gene_Name
Caption: Click here for additional data file

Paper: PMC9640914
